Paper: PMC10256644
Source: Rummagene, which extracts columns of genes from supplementary tables. Genes are given as human symbols even where the study used another organism, and not in the table's order.

Column: 11912_2023_Article_1421.nxml--Marker
Caption: angiogenic parameters such as MVD and VEGF expression in many of the studies (Table **1**)  Potential angiogenic markers in BCMaspinCEACAM1DLL4HAS-1HO-1AT1RCD147BLCA-4ALKBH3EndocanEDIL-3FGFR3BLCA1KLF5BAI-1REG1AINSRLPXNRASAL2CNF1ECM1, FN1, FGF1, FAP, JAM3, THBS1, MFGE8 and COL8A2NRP1YB-1CTSBPSMA and CD248HSP47Mettl3GLUT4VCAM-1HIF-2PKM2Occludin
Genes (18): KLF5 CEACAM1 FGFR3 LPXN AGTR1 REG1A SERPINH1 BSG CTSB DLL4 PKM RASAL2 NRP1 YBX1 INSR HMOX1 SLC2A4 ALKBH3
